Source: Rummagene, which extracts columns of genes from supplementary tables. Genes are given as human symbols even where the study used another organism, and not in the table's order.

Genes (13): TERT, CARD11, PDGFRB, RELN, ASXL1, CRLF2, ETV6, CUX1, FGFR3, TET2, IDH1, SETBP1, DNM2
Column: cjh-39-06-501.nxml--基因
Caption: 5．TCR重排患者基因突变特征：37例进行TCR重排检测的HES患者中有10例为阳性，具体突变位点见**表3**  TCR重排阳性高嗜酸性粒细胞综合征患者突变位点PDGFRBRELNDNM2CRLF2IDH1TET2SETBP1ASXL1FGFR3TERTCARD11CUX1ETV6

Paper: PMC7342916
